Gene lists read by software from the paper's tables and supplementary files (Rummagene). Names were converted to human gene symbols, whatever the organism studied; row order is not kept.

Genes (6): GAPDH MYH6 MYH7 MYL7 TNNI1 TNNI3
Column: main.nxml-Table_1-Gene

Paper: PMC12008595
